Paper: PMC13811982
Gene lists read by software from the paper's tables and supplementary files (Rummagene). Names were converted to human gene symbols, whatever the organism studied; row order is not kept.

Column: ADVS-9999-e78955-s001.pdf-0-Source_protein
Genes (6): LRP10, LRP3, M6PR, ST7, SLC2A4, SLC18A2

Column: ADVS-9999-e78955-s001.pdf-2-Unnamed_0
Genes (8): CD33, IL23A, ERBB2, CALCRL, TF, CD274, MET, EGFR
